Source: Rummagene, which extracts columns of genes from supplementary tables. Genes are given as human symbols even where the study used another organism, and not in the table's order.

Genes (8): B3GNT2, PSME1, HSPA5, CBLL2, EDEM2, ERAP1, ERP44, ERAP2
Column: CAS-114-1697-s001.docx-1-Gene

Genes (16): C8B, C1RL, C4B, C3, C5, CFHR5, CFB, C1QC, C1S, C4A, CFH, CFHR1, C8A, C2, C8G, C1R
Column: CAS-114-1697-s001.docx-2-Gene

Paper: PMC10067410
